Paper: PMC11334498
Gene lists read by software from the paper's tables and supplementary files (Rummagene). Names were converted to human gene symbols, whatever the organism studied; row order is not kept.

Column: 11658_2024_630_MOESM1_ESM.pdf-6-Target
Genes (7): CCNF, FOXD1, GAPDH, HES4, NXPH4, TIMP1, ZIC5

Column: 11658_2024_630_MOESM1_ESM.pdf-7-Unnamed_0
Genes (5): CCNF, FOXD1, HES4, TIMP1, ZIC5
